Gene lists read by software from the paper's tables and supplementary files (Rummagene). Names were converted to human gene symbols, whatever the organism studied; row order is not kept.

Genes (81): ADCY3, AKR1C3, ANLN, AQP1, ARHGAP11A, ASF1B, BMI1, BRCA1, BRI3, CCNA1, CCNE2, CD37, CENPF, CENPW, CEP55, CHST2, CKAP2L, EGFR, EGR1, ELOVL2, EMP1, EPHB2, FOSB, FSCN1, GEN1, GGH, GNG11, GRWD1, HNRNPD, ID1, IDO1, INCENP, ING3, IPO4, IQGAP3, JAG1, KIF11, KIF15, KIF22, KIFC1, LIN9, LPAR3, LPL, LSM6, MAP2K7, MELK, MIIP, MIX23, MNS1, MSH6, MTFR2, MYC, NEK2, NFE2L2, NFKBIA, ORC6, OXCT1, POLD1, POU5F1, PPARGC1A, RFC4, RRM2, RUVBL1, S1PR1, SAMD4A, SCD, SKP2, SMC6, SOD2, SRGN, STMN1, TIA1, TMSB15A, TNFSF13B, TUBB4B, TWIST2, WDR12, WRN, XRCC2, ZFP36L2, ZNF107
Column: 41392_2025_2279_MOESM9_ESM.xlsx-100_Random_DN-List_89_DN

Genes (80): ADIPOQ, ARL6IP1, AUNIP, B3GALNT1, BMI1, BORA, BRCA2, CASP1, CBX2, CCDC150, CD93, CDK17, CDK6, CDKAL1, CENPM, CNOT6, DAPP1, DBF4B, DLGAP5, DNM1L, ELN, ELP4, ERCC6L, ESAM, FEN1, GAP43, GGCT, GINS2, GPSM2, GRIA4, HDAC2, HES1, HSF1, ID2, IGFBP6, IRAK1BP1, KCNJ8, KL, LIPE, LMNB1, LSM6, MCM6, ME2, MIS18A, MSH2, MYC, MYCT1, NFYB, NT5C, OGG1, ORC1, PARP1, PARPBP, PPARGC1A, PPP1R15A, PRMT1, PTGER2, RACGAP1, RFC4, ROBO2, RPF2, RUVBL2, SLC6A6, SLFN11, SNAI2, SORL1, SPRY2, SRC, SRGN, SSRP1, SYT7, TADA3, TAGLN2, TCF4, TEK, TYMS, UBE2S, WDR62, ZNF107, ZNF22
Column: 41392_2025_2279_MOESM9_ESM.xlsx-100_Random_DN-List_90_DN

Genes (81): ADAMTS1, AK5, ARHGEF2, ASPM, BECN1, BIRC5, BMP5, CCNA2, CD82, CD93, CDCA7, CDK1, CDK2AP1, CENPM, COL5A3, DBF4, DLGAP5, DOCK11, ECT2, ELP4, ENOX1, ESCO2, FANCD2, FANCI, FIGN, FOXE1, GABPA, GAS1, GPSM2, HDAC1, HDAC2, HELLS, HSF1, IDH2, KIF18A, KIF22, KLF15, LDB2, MAGI3, MCM2, MCM5, MKI67, MSH6, MSX2, NHLRC2, NUF2, PDK4, PLEKHG4B, POLD1, POLQ, POU5F1, PRDX2, PTMA, RARRES2, RBM39, RECQL4, RGS3, RNFT2, RPL22L1, RPLP1, SERPINA4, SIRT3, SPRED1, SRSF3, STK24, SUCLG2, TACC3, TAGLN2, TK1, TOP2A, TRIP13, TROAP, TSPAN5, TUBB1, TUBB2A, UBE2C, USP16, USP28, VEZF1, ZNF107, ZNF519
Column: 41392_2025_2279_MOESM9_ESM.xlsx-100_Random_DN-List_91_DN

Genes (81): AKR1C3, ALDH6A1, APOC1, ARID5B, ARL6IP1, B3GALNT1, BORA, CASP3, CBS, CBX5, CCDC18, CCDC86, CDC7, CDCA7L, CDCA8, CDK1, CDKN2C, CEP78, COL5A3, CXCL12, DAPP1, DDX11, DEK, DLX3, DPYD, EBNA1BP2, EIF3F, EPB41L2, EXOSC8, FANCE, GABPB1, GAP43, HJURP, HMGB2, HNRNPAB, HNRNPC, IMPA2, IPO11, KAT6A, KCNK2, KDM4A, KIF11, KIF18B, KIF2C, KIFC1, KNSTRN, LIFR, LIX1L, LOXL1, MBOAT1, MECP2, MIF, MIX23, MNS1, MT1M, MTHFD1, NFIA, OXCT1, PCNA, PDK4, PLK1, PTHLH, RECQL4, RUVBL2, SAPCD2, SHMT2, SIRT2, SLC25A5, SRC, STK24, TCF4, TINAGL1, TNC, TPRKB, TUBB4B, TWIST1, UBE2C, USP1, VAPA, ZEB1, ZFP36L1
Column: 41392_2025_2279_MOESM9_ESM.xlsx-100_Random_DN-List_92_DN

Genes (79): ACAN, APCDD1, ARHGAP19, ARNT2, ATG3, BIRC5, BORA, CA12, CAMK2A, CASP8AP2, CBX2, CBX5, CCNB2, CDC25B, CDC25C, CDK17, CENPU, CHAF1B, CIP2A, CITED2, CNTRL, CPAP, CPM, DAPP1, EIF4EBP1, ELOVL2, ENG, EPHB1, FABP5, FANCA, FBXO5, FIGN, GGH, GMNN, IMPA2, IPO4, ITGA2, KCNN4, LIG3, LIN9, LPAR6, MAP2K6, MCM4, MECP2, MRTO4, MSX2, MTHFD1, MYC, NEK6, NOL12, NOSTRIN, NRP1, NUDT1, NUP88, ORC1, PARP1, PATZ1, PPP1R15A, PRC1, RHNO1, RPS9, RUVBL2, SAPCD2, SIRT6, SLC1A3, SLC38A2, SMARCA4, SPIN4, SPRY1, TACC3, TERF2, TIMELESS, TIPE1, TOPBP1, TRAF6, TRDMT1, WDR17, WDR62, ZMYND11
Column: 41392_2025_2279_MOESM9_ESM.xlsx-100_Random_DN-List_93_DN

Genes (80): ALKBH2, ANP32B, APCDD1, ATAD2, C1QBP, C5, CALCA, CBX1, CCNA1, CCNB2, CDH4, CDK17, CEP55, CHEK1, CHN1, CLEC14A, DBF4, DBF4B, DNAJC2, EP300, EPHB1, FAM133B, FGFR4, FOXE1, GEN1, HASPIN, HEY1, HIF1A, HMMR, HSF1, ID2, IFI27, IPO4, IRAK1BP1, KDM4D, LAMA4, LMNB1, LMNB2, LSM6, MAP4K1, MASTL, MFAP4, MNS1, MTHFD1, MYCN, NCAPG, NCAPG2, NFKBIA, NHLRC2, NOS3, PBK, PCDHB12, PIK3CG, PIMREG, PMM2, POC1A, POLD1, PPIH, PPM1D, PRPF38A, RAPGEF4, RFTN1, S1PR1, SALL3, SERPINA4, SMARCA4, SNAI1, SOCS3, SRC, TEDC1, TERT, TIA1, TIPE1, TP63, TRDMT1, TRIB2, TTC27, UHRF1, WASF2, WDR62
Column: 41392_2025_2279_MOESM9_ESM.xlsx-100_Random_DN-List_94_DN

Genes (80): ARHGAP19, ARHGAP33, ARID3A, ARL13B, AURKA, BECN1, BOD1, BUB1, CAMK2A, CCDC167, CD93, CDK17, CDK2AP1, CEMIP, CENPN, CENPU, CENPW, CHST2, CUX1, DNM1L, ECT2, EFNB3, ELAVL1, ELOVL6, ESAM, FANCG, FOXE1, GABPA, GAS2L3, HDAC6, HNRNPC, ID1, IER2, IFI27, KCNN4, KDM2B, KIF24, KLF15, LMNB2, LOXL1, LPL, MCM4, MDC1, MECOM, NBL1, NHLRC2, NOL12, NOP16, NR1H3, NUDT1, NUP88, POC5, POLD1, PTMA, PTN, PTP4A3, RECQL5, RFC3, RGN, RMI1, RNFT2, SENP7, SHMT2, SMTN, SYNE3, TIA1, TMED2, TOP2A, TRABD2A, TTC27, TWIST2, USP1, WDR62, WNK3, WRN, WWTR1, XRCC5, ZNF519, ZWILCH, ZWINT
Column: 41392_2025_2279_MOESM9_ESM.xlsx-100_Random_DN-List_95_DN

Genes (81): AK5, ASF1B, B3GALNT1, BMI1, BORA, CCDC150, CCN2, CCNE2, CDH4, CDK4, CENPM, CFDP1, CHST2, COL5A3, COL8A1, CORO1A, CPAP, DDX10, DEPDC1B, EFNB3, EME1, EXO1, EXOSC8, FANCD2, FANCI, FOXM1, G6PD, GABPB1, GLUL, GNL3, GPR19, GRWD1, HDAC1, HDAC4, HIF1A, HNRNPAB, IPO11, IPO4, IRAK1BP1, IRS1, KDM1A, KDM4A, KIF15, KIFC1, KLF15, LSM6, MAP4K1, MECOM, MSL2, NFXL1, NHERF2, NQO1, NT5C, ORC3, OXCT1, PAICS, PARPBP, PHF19, PRMT5, PSMC3IP, PSMG1, PTCH1, PTP4A3, RNASEH2A, RNF144A, RPLP1, RUMY2, SMC4, SMG1, STUB1, TBX3, TCF12, TCF4, TK1, TPBG, TPRKB, TROAP, TUBB1, WDR82, XRCC4, ZNF695
Column: 41392_2025_2279_MOESM9_ESM.xlsx-100_Random_DN-List_96_DN

Genes (80): ACACB, ACSL3, AHNAK, AJUBA, AKR1C3, AXL, BUB1B, CBX2, CCDC167, CD37, CDK4, CDKN2C, CENPH, CHAF1A, CIP2A, CNTRL, CPM, DNMT3B, DOCK11, ECT2, EMG1, ENOX1, ESR1, ETV1, FANCA, FANCI, FSTL1, G2E3, GADD45GIP1, GMNN, HASPIN, HES1, IRAK1, ITGA2, KDR, KIF22, KIF4B, LIG3, LOXL1, MASTL, MDM2, MND1, MSH2, MSX2, MTHFD1, NFE2L2, NOC2L, NUP88, NUSAP1, PAK1IP1, PARPBP, PDGFRB, POC1A, PODXL, PPIH, PRIM1, PRKAA1, PTBP1, RECQL5, RGS2, RMI2, RPL22L1, S1PR3, SGK1, SIRT6, SMG1, SMTN, STMN1, TPBG, TTC27, TUBA1C, TUBB2A, UCK2, USP16, VAPA, WASF2, WDR17, WRN, ZFAND2A, ZNF107
Column: 41392_2025_2279_MOESM9_ESM.xlsx-100_Random_DN-List_97_DN

Genes (81): ACBD7, ADH5, AJUBA, AKR1C2, ALDH6A1, AQP1, ARHGAP33, ATG5, ATP2B1, CASP1, CDK2AP1, CDK5RAP2, CEP78, CNTRL, DDX10, DNM1L, ELN, EP300, ETV1, FABP4, GADD45GIP1, GAP43, HIF1A, HNRNPC, HNRNPD, HSPD1, IDH2, IDO1, IRAK1, KCNK2, KDM4A, KIF11, KIF18A, KIF18B, LAMP2, LDB2, LMNB2, LOXL1, MCM5, MRTO4, NCAPG, NDC80, NEK2, NFE2L2, NFKBIA, NUDT1, PPP5C, PRKDC, PRMT1, PTEN, PTN, PTTG1, RACGAP1, RAN, RARRES2, RBX1, RNASEH2A, RPA2, RRM2, RXRA, SAMD4A, SEC14L1, SH2D3A, SIRT2, SMC5, SPC24, SPRY2, SRF, TERT, TPX2, TRA2B, TSPAN5, UBE2I, UCP2, UHRF1, USP28, WASF2, ZNF395, ZPR1, ZSCAN5A, ZXDB
Column: 41392_2025_2279_MOESM9_ESM.xlsx-100_Random_DN-List_98_DN

Genes (80): ACSL3, ADCY3, ARHGAP11A, ARHGAP19, ARL6IP1, B3GALT2, BARD1, BUB1, CAMK2A, CBX2, CCDC167, CD82, CDC45, CDK2AP1, CDKN2C, CDT1, CENPI, COL14A1, COL2A1, CTNNAL1, EFNB3, EGR1, EIF3F, EMILIN1, ENOX1, ERCC6L, ETV1, FLNA, GEN1, GINS2, GMNN, GNL3, GRB10, HSPD1, ID1, IDO1, IL11, KDM1A, KDR, LOX, LPAR3, LYAR, MAML1, MAP2K7, MCM2, MCM7, MFAP4, MOXD1, MSMO1, NCOA2, NHSL1, NR2E1, NTM, PCLAF, PCNA, PGF, PIN1, POU5F1, PRDX2, PRMT1, PTK2, RFTN1, RGS2, RMI1, RUMY2, SKA1, SMARCD1, SPDL1, SRI, TCF12, TEDC1, TGFB3, TIPIN, TOX, TWIST1, UCP2, WNT2, WRN, ZFP36L1, ZNF695
Column: 41392_2025_2279_MOESM9_ESM.xlsx-100_Random_DN-List_99_DN

Genes (80): APOC1, BARD1, CA12, CBX2, CCNA2, CDCA7L, CDKN2C, CENPE, CENPU, CEP78, CHAF1B, CNOT6, COL4A6, DBF4, DDIAS, DICER1, EIF3F, EIF4EBP1, ENOX1, FANCG, FOXO3, GAS2L3, GMDS, GPR19, GTSE1, HDAC6, HIF1A, HMGB1, HMGB2, IDH1, IRAK1BP1, KCTD3, KDM2B, MAP3K14, MECP2, MND1, MOXD1, MSH2, MSMO1, MT1M, NEDD8, NT5C, NTM, PARPBP, PCDHB12, PDE4B, PDE9A, PDK4, PKMYT1, PODXL, POLA1, PPP5C, PRPF19, RNF144A, RPS9, SCLY, SKA3, SKP2, SLC6A6, SPC24, SRSF2, SUCLG2, TK1, TM4SF1, TOX, TPD52L1, TTC27, TUBA1A, TUBA1C, TUBB1, UBE2C, UHRF1, USP1, VRK1, WDR17, ZFP36, ZFP36L1, ZNF519, ZSCAN5A, ZWILCH
Column: 41392_2025_2279_MOESM9_ESM.xlsx-100_Random_DN-List_100_DN

Genes (7): ACTB, FOS, IL1B, IL6, JUN, JUNB, TBP
Column: 41392_2025_2279_MOESM23_ESM.xlsx-Suppl_Table_23-Western_blot_antibodies

Genes (2268): AAK1, AASDHPPT, ABCA1, ABCA2, ABCC1, ABCC4, ABCF1, ABI2, ABL1, ABL2, ABLIM1, ABLIM3, ACAP2, ACBD3, ACBD5, ACD, ACIN1, ACKR3, ACLY, ACTA2, ACTB, ACTBL2, ACTG1, ACTR8, ADAM12, ADAM17, ADAMTSL1, ADAR, ADARB1, ADCY3, ADCY6, ADD1, ADD2, ADD3, ADGRA2, ADGRB2, ADNP, ADSL, AEBP2, AFAP1, AFAP1L1, AFAP1L2, AFDN, AFF3, AFF4, AGAP1, AGAP3, AGFG1, AGGF1, AGPS, AGRN, AGTPBP1, AHCTF1, AHCYL2, AHDC1, AHI1, AHNAK, AHNAK2, AHSG, AIDA, AIFM1, AKAP10, AKAP11, AKAP12, AKAP13, AKAP17A, AKAP5, AKAP8, AKT1, AKT1S1, ALDOA, ALG3, ALKBH5, ALS2, AMBP, AMOTL1, AMOTL2, AMPD2, ANAPC5, ANK2, ANK3, ANKIB1, ANKRD11, ANKRD12, ANKRD17, ANKRD26, ANKS1A, ANKS3, ANLN, ANO1, ANTXR1, ANXA2, AP1S1, AP3B1, AP3D1, APBA1, APBA2, APBA3, APBB2, APC, APEH, APLF, APLP2, APOE, APOOL, APP, ARAF, ARAP3, ARFGAP1, ARFGAP2, ARFGEF1, ARFGEF2, ARHGAP1, ARHGAP11A, ARHGAP12, ARHGAP17, ARHGAP19, ARHGAP21, ARHGAP22, ARHGAP23, ARHGAP24, ARHGAP29, ARHGAP31, ARHGAP32, ARHGAP35, ARHGAP39, ARHGAP5, ARHGDIA, ARHGEF1, ARHGEF10, ARHGEF11, ARHGEF12, ARHGEF17, ARHGEF2, ARHGEF26, ARHGEF40, ARHGEF6, ARHGEF7, ARID1A, ARID3A, ARID4A, ARID4B, ARID5B, ARK2N, ARL6IP4, ARMC10, ARMCX3, ARNT, ARPP19, ARRB1, ARVCF, ASAP1, ASAP2, ASH2L, ASMTL, ASPM, ASPSCR1, ATAD1, ATAD2, ATF7IP, ATG16L1, ATG9A, ATN1, ATP13A1, ATP1A1, ATP2A2, ATP2B1, ATP2B2, ATP2B4, ATP5ME, ATP6V0A2, ATP8A2, ATRX, ATXN1L, ATXN2L, AVEN, BABAM1, BACC1, BACH1, BAD, BAG3, BAG6, BAHD1, BAIAP2, BAP1, BASP1, BAZ1A, BAZ1B, BAZ2A, BBX, BCAR3, BCKDHA, BCKDK, BCL11B, BCL2L12, BCL2L13, BCL3, BCL7A, BCL7B, BCL7C, BCL9, BCL9L, BCLAF1, BCOR, BCR, BDKRB2, BET1, BET1L, BICC1, BICD2, BICRA, BID, BIN1, BIRC6, BLOC1S3, BLTP1, BLTP3B, BMI1, BMP2K, BMS1, BNC1, BNIP2, BNIP3L, BOD1L1, BOP1, BORCS6, BPTF, BRAF, BRAP, BRAT1, BRCA1, BRD3, BRD4, BRD7, BRD8, BRD9, BRF1, BRIP1, BRMS1L, BRPF3, BSG, BTF3, BTF3L4, BUB3, BUD13, BYSL, C11orf58, C11orf68, C11orf96, C17orf75, C19orf44, C1orf198, C1orf226, C1orf35, C1orf52, C2CD2, C2CD2L, C2CD3, C2CD5, C3, C9orf40, C9orf78, CAAP1, CABIN1, CABLES1, CACNA1A, CACNA1C, CACNB2, CACYBP, CAD, CADM4, CALD1, CALU, CAMK2D, CAMK2G, CAMSAP1, CAMSAP2, CANX, CAPZA2, CARD10, CARHSP1, CARMIL1, CARS1, CASC3, CASKIN2, CASP7, CASP8AP2, CAST, CAV1, CAVIN1, CAVIN3, CBARP, CBX5, CC2D1A, CCAR2, CCDC106, CCDC120, CCDC6, CCDC61, CCDC82, CCDC86, CCDC88A, CCDC9, CCDC93, CCDC97, CCDC9B, CCND1, CCND2, CCNE2, CCNK, CCNL1, CCNL2, CCNT2, CCNY, CCP110, CCPG1, CCSAP, CCT3, CCT6A, CD2AP, CD2BP2, CD302, CD44, CD99, CDAN1, CDC25B, CDC26, CDC42BPA, CDC42BPB, CDC42EP4, CDCA2, CDCA3, CDCA7L, CDCP1, CDK1, CDK11A, CDK12, CDK13, CDK14, CDK16, CDK17, CDK5RAP2, CDK7, CDKN1B, CDKN2AIP, CDS2, CDV3, CEBPZ, CENPA, CENPC, CENPI, CENPT, CEP128, CEP131, CEP170, CEP170B, CEP192, CEP350, CEP41, CEP43, CEP55, CEP68, CERS2, CETN2, CFAP410, CFL1, CFL2, CHAF1A, CHAF1B, CHAMP1, CHCHD3, CHD1, CHD1L, CHD3, CHD4, CHD7, CHLSN, CHMP2A, CHMP2B, CHMP3, CHMP7, CHPF2, CHRM2, CHRM3, CHST12, CHTF18, CIAPIN1, CIC, CILK1, CIRSR, CIT, CIZ1, CKAP4, CLASP1, CLASP2, CLASRP, CLCC1, CLIC6, CLINT1, CLIP1, CLIP2, CLIP3, CLK3, CLMN, CLN3, CLNS1A, CLTA, CLUH, CMTR1, CNKSR2, CNKSR3, CNNM4, CNOT12, CNPY2, COBLL1, COG4, COG7, COIL, COL16A1, COLGALT1, COPA, COPB2, COPE, CPD, CPEB4, CPSF2, CPSF7, CRACD, CRAMP1, CREBBP, CRELD1, CRK, CRYBG1, CRYBG3, CSDE1, CSF1, CSN2, CSPP1, CSTF2T, CSTF3, CTDP1, CTDSPL2, CTIF, CTNNA1, CTNNA2, CTNNBL1, CTNND1, CTPS1, CTPS2, CTR9, CTTN, CTTNBP2NL, CUL2, CUL4B, CUX1, CWC15, CX3CR1, CXorf38, CYB5B, CYFIP1, DAB2, DAB2IP, DACT3, DAP, DAPK2, DAXX, DBN1, DBNL, DBR1, DCAF5, DCAF6, DCAF8, DCBLD1, DCBLD2, DCLK2, DCP1A, DCP1B, DCTN1, DCUN1D5, DDB1, DDB2, DDX10, DDX20, DDX21, DDX24, DDX39A, DDX39B, DDX41, DDX42, DDX46, DDX47, DDX51, DDX54, DDX55, DDX59, DEK, DENND2A, DENND2B, DENND4A, DENND4C, DENND5A, DENND5B, DENR, DFFA, DGAT1, DHCR7, DHDH, DHX16, DHX30, DHX34, DHX57, DIABLO, DIAPH1, DIDO1, DIS3, DIS3L2, DKC1, DLC1, DLG1, DLG5, DLGAP5, DMXL1, DNAJB6, DNAJC1, DNAJC2, DNMBP, DNMT1, DNMT3A, DNPH1, DOCK1, DOCK10, DOCK2, DOCK4, DOCK5, DOCK7, DOCK9, DOT1L, DPF2, DPM1, DPY19L3, DPYSL2, DPYSL3, DR1, DSG2, DSN1, DST, DSTN, DTD1, DTL, DTNA, DTNBP1, DTX2, DTX3L, DUS3L, DUT, DVL3, DYNC1H1, DYNC1I2, DYNC1LI1, DYNC1LI2, EAF1, EAF2, EBNA1BP2, ECSCR, EDC3, EDC4, EED, EEF1B2, EEF1D, EEF1G, EEF2K, EEIG1, EEPD1, EFCAB5, EFHD2, EFR3B, EGLN1, EHBP1, EHBP1L1, EHD2, EI24, EIF2AK4, EIF2B5, EIF2S2, EIF3B, EIF3C, EIF3J, EIF4B, EIF4E2, EIF4ENIF1, EIF4G1, EIF4G3, EIF5, EIF5B, ELF1, ELF4, ELK3, ELOA, EMC1, EML3, EML4, ENAH, ENSA, EP300, EPB41L1, EPB41L2, EPHA2, EPHA4, EPHB4, EPN1, EPN2, EPRS1, EPS15, EPS15L1, EPS8, ERBB2, ERBIN, ERC1, ERCC5, ERCC6L, ERF, ERGIC3, ERICH1, ERLIN1, ERO1A, ERRFI1, ESCO2, ESF1, ESS2, ESYT1, ETS1, EVA1A, EVA1B, EVI2B, EVL, EXOC4, EXOSC2, EXOSC9, EXTL3, EYA1, EYA4, EZH2, FAAP100, FAF1, FAM120A, FAM169A, FAM171A1, FAM171A2, FAM171B, FAM181B, FAM184B, FAM234A, FAM53C, FARP1, FARP2, FAS, FASN, FAT4, FBH1, FBL, FBN1, FBRSL1, FBXO38, FBXW9, FCHO2, FERMT1, FGA, FGD1, FGD6, FGF2, FHIP1B, FHOD1, FILIP1L, FIP1L1, FKBP15, FKBP5, FLCN, FLII, FLNA, FLNC, FLVCR1, FMN2, FMNL1, FMNL2, FN1, FNBP1, FNBP1L, FNBP4, FNDC3A, FNDC3B, FNIP1, FOSL1, FOSL2, FOXC2, FOXD2, FOXJ2, FOXJ3, FOXK1, FOXK2, FRA10AC1, FRMD4A, FRMD6, FRYL, FSTL1, FTO, FTSJ3, FUBP3, FUNDC1, FUNDC2, FXR1, FXR2, FZD6, G3BP1, G3BP2, GAB1, GAB2, GAK, GALNT11, GALNT7, GAREM1, GATAD2A, GBF1, GCFC2, GEMIN5, GEMIN6, GFPT1, GFPT2, GID8, GIGYF1, GIGYF2, GIT1, GJA1, GLCCI1, GLCE, GLI3, GLI4, GLUD1, GMIP, GMPS, GNG12, GNG2, GNL1, GNL3, GOLGA2, GOLGA3, GOLGA4, GOLIM4, GOLM1, GOLM2, GON4L, GPATCH8, GPKOW, GPM6A, GPN1, GPR161, GPRIN1, GPS1, GPSM3, GRAMD2B, GRB10, GREM1, GRK2, GSK3A, GSK3B, GTF2F1, GTF2IRD1, GTF3C1, GTF3C2, GTF3C3, GTF3C4, GTPBP1, GTSE1, H1-0, H1-2, H1-3, H1-4, H1-5, H3-3A, H3C1, H3C13, HABP4, HACD3, HARS1, HARS2, HAUS6, HDAC1, HDAC2, HDAC4, HDAC5, HDAC6, HDAC7, HDGF, HDGFL2, HDLBP, HEATR6, HECTD1, HECTD4, HECW1, HECW2, HELZ2, HERC1, HIRIP3, HIVEP1, HIVEP2, HIVEP3, HJURP, HLA-A, HLA-E, HMBS, HMG20A, HMGA1, HMGA2, HMGN1, HMGN3, HMGN4, HMOX1, HMOX2, HMX3, HNRNPA1, HNRNPA3, HNRNPC, HNRNPD, HNRNPF, HNRNPH1, HNRNPH2, HNRNPH3, HNRNPK, HNRNPLL, HNRNPM, HNRNPU, HNRNPUL2, HOMER3, HOOK3, HP1BP3, HRH1, HS1BP3, HSD17B4, HSF1, HSP90AA1, HSP90AB1, HSP90B1, HSPA4, HSPA4L, HSPA5, HSPB1, HSPH1, HTATSF1, HTT, HUWE1, HYOU1, IARS1, ICE1, IFI16, IFIH1, IFNGR1, IFT38, IFT43, IFT88, IGF2BP1, IGF2BP2, IGF2BP3, IGF2R, IGFBP5, IKBKB, IKBKG, IL1RAP, IL6ST, ILF3, INCENP, INF2, ING5, INO80B, INO80C, INPP4A, INPP5E, INPP5F, INPPL1, INTS13, INTS3, INTS9, IPO5, IQGAP1, IQGAP3, IQSEC1, IQSEC2, IRAK2, IRF2BP1, IRF2BP2, IRF2BPL, IRS1, IRS2, ISY1, ITFG2, ITGA6, ITGAV, ITGB1, ITGB1BP1, ITPR1, ITPR2, ITPRID2, ITSN1, IWS1, JADE1, JADE3, JARID2, JCAD, JMJD1C, JPT1, JUN, JUNB, KANK2, KANSL1, KAT6A, KAT6B, KAT7, KATNA1, KBTBD11, KCNQ5, KDM1A, KDM1B, KDM2A, KDM2B, KDM4A, KDM4B, KDM5A, KDM5C, KDR, KHDRBS1, KHSRP, KIAA0930, KIAA1143, KIAA1217, KIAA1549L, KIAA1671, KIDINS220, KIF13A, KIF14, KIF1C, KIF20B, KIF23, KIF2C, KIF4A, KIF7, KIFBP, KIFC1, KLC1, KLC2, KLC4, KLF3, KLHDC4, KMT2A, KMT2B, KMT2D, KNL1, KPNA2, KPNA3, KPNA4, KRI1, KRR1, KSR1, KTI12, KTN1, L3MBTL3, LAMB1, LARP1, LARP1B, LARP4, LARP4B, LARP6, LARP7, LAS1L, LASP1, LATS1, LAYN, LCA5, LDHA, LEMD3, LEO1, LIG1, LILRA3, LIMA1, LIMCH1, LIMK1, LIN37, LMCD1, LMNA, LMNB1, LMNB2, LMO7, LMTK2, LONP1, LRBA, LRFN2, LRPAP1, LRRFIP1, LRRFIP2, LRWD1, LSM10, LSM14A, LSM8, LSR, LTBP1, LUC7L3, LURAP1, LUZP1, LYN, LYSMD1, LYSMD2, LYST, LZTS2, LZTS3, MACF1, MACROH2A2, MADD, MAF1, MAGEB2, MAGED2, MAN1C1, MAN2A1, MAP1A, MAP1B, MAP1S, MAP2, MAP2K2, MAP3K1, MAP3K3, MAP3K4, MAP3K6, MAP3K7, MAP4, MAP4K3, MAP4K4, MAP4K5, MAP7D1, MAP7D3, MAPK1, MAPK14, MAPT, MARCHF7, MARCKS, MARCKSL1, MARK3, MARVELD2, MAST3, MAST4, MATR3, MAX, MBIP, MBLAC1, MBOAT7, MBP, MCAM, MCC, MCM2, MCM3, MCM3AP, MCM4, MCM6, MCMBP, MCRIP1, MCRIP2, MCRS1, MDC1, MDM2, MDN1, MEAF6, MECP2, MED1, MED12, MED13, MED14, MED24, MED26, MEF2A, MEF2D, MEN1, MEPCE, METTL16, METTL22, METTL2B, METTL3, MFAP1, MFF, MFGE8, MFSD6, MGARP, MGRN1, MIA2, MIA3, MIB2, MICAL3, MICALL1, MICALL2, MID1, MIDEAS, MIEF1, MIER1, MIER3, MIGA2, MINDY2, MKI67, MLF2, MLH1, MLLT1, MLPH, MOCOS, MON1A, MON1B, MORC2, MORF4L2, MPHOSPH6, MPHOSPH8, MPND, MPRIP, MPZL1, MRE11, MRFAP1, MRGBP, MRTFA, MSH6, MSI1, MSL3, MTA3, MTCL1, MTCL2, MTCL3, MTDH, MTF1, MTFMT, MTFR1L, MTPN, MTRES1, MTSS2, MUC16, MUC19, MUS81, MVB12A, MVP, MX1, MXRA7, MYBBP1A, MYCBP2, MYEF2, MYH10, MYH11, MYH9, MYLK, MYO10, MYO18A, MYO9B, MYOF, MYSM1, MYT1L, N4BP1, N4BP2, NAA10, NAA30, NAB2, NACA, NAF1, NAGK, NAMPT, NAP1L1, NAP1L4, NAPG, NASP, NAT10, NAV1, NAV2, NAV3, NCAM1, NCAPG, NCAPH2, NCBP1, NCBP3, NCF2, NCK1, NCK2, NCKIPSD, NCOA1, NCOA2, NCOA5, NCOA7, NCOR1, NCOR2, NDC1, NDE1, NDEL1, NDRG1, NDRG3, NECTIN1, NECTIN2, NEK1, NELFA, NELFE, NEMF, NES, NEXN, NF1, NFATC2IP, NFATC4, NFIC, NFIL3, NFIX, NFXL1, NGDN, NHERF1, NHS, NHSL1, NHSL2, NHSL3, NIBAN1, NIFK, NIPBL, NKTR, NMD3, NME1, NMNAT1, NMT1, NMT2, NOB1, NOC2L, NOD2, NOL3, NOL4L, NOL8, NOLC1, NOP2, NOP56, NOP58, NOPCHAP1, NOTCH2, NPM1, NR2F6, NRBP1, NRBP2, NRCAM, NRDC, NSD1, NSD2, NSD3, NSMCE3, NSRP1, NSUN2, NTHL1, NUCB1, NUCKS1, NUCLEOLIN, NUDC, NUDCD2, NUDT5, NUF2, NUFIP2, NUMA1, NUP153, NUP155, NUP188, NUP214, NUP35, NUP85, NUP88, NUP98, NUSAP1, OARD1, OCIAD1, OCLN, OGFR, OGFRL1, OLFML2A, OPTN, ORAI3, ORC1, ORC6, OSBP, OSBPL11, OSBPL3, OSBPL5, OSBPL6, OSBPL8, OTUD4, OTUD5, OTUD7B, OXR1, OXSR1, P3H3, PA2G4, PABIR2, PABPN1, PACS2, PACSIN3, PAFAH1B2, PAG1, PAICS, PAK1, PAK1IP1, PAK2, PALB2, PALLD, PALM2AKAP2, PALM3, PAM16, PANK2, PAPOLG, PARD3, PARD6A, PARG, PARN, PARP1, PARP10, PARVA, PATL1, PAWR, PAXBP1, PAXX, PBDC1, PBRM1, PBXIP1, PCDH7, PCF11, PCIF1, PCM1, PCNP, PCNX3, PCYT1A, PDAP1, PDCD4, PDE4B, PDE4C, PDHA1, PDIA4, PDIA6, PDLIM2, PDLIM4, PDS5A, PDS5B, PDXDC1, PDZD8, PDZRN3, PEA15, PEAK1, PEAR1, PELP1, PER1, PEX1, PEX14, PEX19, PFKFB3, PFKP, PGAM1, PGAM5, PGM3, PGRMC1, PGRMC2, PHACTR4, PHAX, PHC2, PHETA2, PHF1, PHF10, PHF12, PHF14, PHF2, PHF20, PHF23, PHF3, PHF6, PHF8, PHIP, PHKB, PHLDB1, PHLDB2, PHRF1, PI4K2A, PI4K2B, PI4KA, PI4KB, PID1, PIEZO1, PIGB, PIK3C2A, PIKFYVE, PITPNC1, PITPNM1, PITPNM2, PITPNM3, PJA2, PKD2, PKM, PKN2, PKNOX1, PKP4, PLA2G4A, PLCB3, PLCD3, PLCD4, PLCL2, PLD1, PLEC, PLEKHA3, PLEKHA4, PLEKHA5, PLEKHG2, PLEKHG5, PLEKHH2, PLEKHO2, PLIN3, PLXDC1, PLXDC2, PLXNA2, PML, PMS2, PNISR, PNKP, PNN, PNPLA6, POC5, PODXL, POGZ, POLD3, POLDIP3, POLE4, POLM, POLR1A, POLR1D, POLR1F, POLR1G, POLR2A, POLR2M, POLR3E, POM121C, POMGNT1, POP1, PPA2, PPAN, PPFIA1, PPFIBP1, PPFIBP2, PPIG, PPIP5K2, PPL, PPM1G, PPME1, PPP1R10, PPP1R12A, PPP1R12C, PPP1R13B, PPP1R18, PPP1R2B, PPP1R7, PPP1R9A, PPP2R3A, PPP2R5C, PPP3CB, PPP4R2, PPP4R3A, PPP4R3B, PPP6R2, PPP6R3, PRAG1, PRDM2, PRDM4, PRDX6, PRICKLE2, PRKACA, PRKACB, PRKAR1A, PRKAR1B, PRKAR2A, PRKAR2B, PRKD1, PRKD3, PRKDC, PRKRA, PRMT3, PROSER2, PRP4K, PRPF38A, PRPF38B, PRPF40A, PRR12, PRRC2A, PRRC2B, PRRC2C, PRRX1, PSD3, PSD4, PSEN1, PSIP1, PSMA5, PSMD2, PTDSS1, PTDSS2, PTGES3, PTK2, PTMA, PTMS, PTPN1, PTPN12, PTPN14, PTPN2, PTPN3, PTPRG, PUM1, PUM2, PUS7, PWP1, PWWP2A, PXN, PYGB, PYGO2, QSER1, R3HDM1, R3HDM2, RAB11FIP2, RAB11FIP5, RAB12, RAB13, RAB23, RAB27A, RAB32, RAB3B, RAB8A, RABEP1, RABGAP1, RABGAP1L, RABL6, RACGAP1, RAD18, RAD23A, RAD23B, RAD54L2, RAF1, RAI14, RALBP1, RALGAPB, RALGPS2, RALY, RAMAC, RANBP10, RANBP2, RANBP3, RAPGEF1, RAPGEF2, RAPGEF6, RAPH1, RASA3, RASAL2, RASGRF2, RASSF8, RAVER2, RB1CC1, RBBP5, RBBP6, RBBP8, RBL2, RBM10, RBM12B, RBM15, RBM15B, RBM17, RBM19, RBM20, RBM23, RBM25, RBM26, RBM27, RBM33, RBM34, RBM39, RBM5, RBM6, RBM7, RBM8A, RBMX, RBMX2, RBPJ, RBPMS, RBSN, RCC1, RCOR1, RCOR2, RCOR3, RCSD1, RECQL5, REEP3, RELCH, REPS1, REPS2, RER1, RERE, RETREG2, RETREG3, REXO1, RFC1, RFTN1, RFX5, RGPD5, RGS12, RHBDF1, RHBDF2, RICTOR, RIF1, RILPL1, RIN1, RIN2, RING1, RIOK2, RLF, RMDN3, RMND5A, RNASEH1, RNF113A, RNF14, RNF169, RNF20, RNF213, RNF4, RNPC3, RPL15, RPL30, RPL34, RPLP1, RPLP2, RPP30, RPRD1B, RPRD2, RPS10, RPS14, RPS20, RPS27, RPS3, RPS3A, RPS6KA3, RPS6KC1, RPS8, RRAS2, RRBP1, RREB1, RRP12, RRP1B, RRP8, RSF1, RSL1D1, RSPRY1, RSRC2, RTN1, RTN3, RUNX1, RUNX1T1, RUSC1, RUSC2, RYBP, S100A11, S100A13, S1PR3, SAAL1, SACK1G, SAE1, SAFB, SAFB2, SALL2, SAMD1, SAP130, SAP30BP, SAR1A, SART1, SART3, SASH1, SATB2, SAXO6, SCAF1, SCAF11, SCAF8, SCAMP3, SCAP, SCARF2, SCD, SCFD1, SCG2, SCNM1, SCRIB, SCRN1, SCYL2, SDAD1, SDC1, SDC3, SDC4, SEC16A, SEC22B, SEC23IP, SEC31A, SEC61B, SEC62, SECISBP2L, SEMA4B, SENP3, SENP6, SEPTIN2, SEPTIN7, SEPTIN8, SEPTIN9, SERBP1, SERINC1, SERPINC1, SERPINF2, SESN2, SET, SETD1A, SETD1B, SETD2, SETD5, SETMAR, SETX, SF1, SF3A1, SF3A2, SF3B1, SF3B2, SFPQ, SFXN2, SFXN4, SGO1, SGPP1, SGTA, SH2D4A, SH3BP1, SH3BP5L, SH3KBP1, SH3PXD2A, SHC3, SHCBP1, SHFL, SHROOM1, SHROOM3, SHTN1, SIK2, SIN3A, SIN3B, SIPA1, SIPA1L1, SIPA1L2, SIPA1L3, SIRT1, SIRT6, SKA3, SKIC2, SLBP, SLC12A4, SLC12A6, SLC14A1, SLC16A1, SLC16A2, SLC16A3, SLC1A3, SLC1A5, SLC20A1, SLC20A2, SLC22A4, SLC25A11, SLC35B2, SLC35G2, SLC38A1, SLC38A10, SLC39A6, SLC41A1, SLC4A1AP, SLC4A2, SLC4A7, SLC4A8, SLC66A2, SLC6A20, SLC7A5, SLC9A1, SLC9A7, SLIRP, SLITRK5, SLK, SLMAP, SLTM, SLU7, SLX9, SMARCA2, SMARCA4, SMARCAD1, SMARCC1, SMARCC2, SMARCD2, SMARCE1, SMC1A, SMC3, SMC4, SMC6, SMCHD1, SMG1, SMG5, SMG9, SMIM1, SMIM13, SMN1, SNAP23, SND1, SNIP1, SNRK, SNRNP200, SNRNP70, SNRPA1, SNRPD2, SNTB1, SNTB2, SNW1, SNX17, SNX18, SNX19, SNX24, SNX29, SON, SORBS2, SORBS3, SOS1, SOX15, SP100, SP110, SP140L, SPAG7, SPAG9, SPATS2L, SPECC1, SPECC1L, SPEG, SPEN, SPICE1, SPINDOC, SPOCD1, SPRED1, SPRED2, SPTAN1, SPTBN1, SQSTM1, SRC, SRCAP, SREBF1, SREK1IP1, SRFBP1, SRP72, SRPK1, SRPK2, SRPRA, SRPRB, SRPX, SRRM1, SRRM2, SRRT, SRSF10, SRSF11, SRSF12, SRSF6, SSB, SSH1, SSH2, SSH3, SSRP1, SSX2IP, ST13, STAM, STAMBP, STAMBPL1, STARD13, STAU1, STAU2, STC1, STIM1, STIM2, STK10, STK11, STK11IP, STK3, STK39, STK4, STMN1, STOML2, STRIP1, STRN, STRN4, STT3B, STUB1, STX16, STX18, STX1A, STX1B, STX4, STX7, STXBP5, SUB1, SUDS3, SUGP2, SUGT1, SUMO1, SUPT6H, SUPV3L1, SURF2, SURF6, SUSD5, SUV39H2, SUZ12, SV2A, SVIL, SYAP1, SYMPK, SYNC, SYNE1, SYNE2, SYNJ1, SYNM, SYNPO2, SYNRG, SYT17, SYT7, SYTL2, SYTL4, SYTL5, TACC1, TACC2, TACC3, TACO1, TAF1, TAF12, TAF1D, TAF3, TAF6, TAF7, TAGLN, TAGLN2, TANC1, TANC2, TAOK1, TAOK3, TASOR, TASOR2, TBC1D1, TBC1D10A, TBC1D10B, TBC1D15, TBC1D22B, TBC1D23, TBC1D4, TBC1D5, TBC1D8, TBC1D9, TBC1D9B, TBCB, TBX2, TBX3, TCEA1, TCEAL3, TCEAL4, TCEAL5, TCF12, TCF20, TCF25, TCOF1, TCP1, TEAD3, TERF1, TERF2IP, TEX2, TEX44, TFIP11, TFPI2, TFPT, TGOLN2, TGS1, THAP12, THOC1, THOC2, THOC5, THRAP3, THUMPD1, TIAM1, TIAM2, TICAM2, TICRR, TIMELESS, TJAP1, TJP1, TJP2, TLE2, TLE3, TLN1, TLN2, TMCC3, TMEM115, TMEM132A, TMEM134, TMEM175, TMEM200C, TMEM26, TMEM40, TMEM51, TMEM94, TMF1, TMPO, TMSB10, TMSB4X, TMX1, TMX2, TMX4, TNC, TNFAIP1, TNFAIP2, TNFRSF11A, TNIK, TNRC18, TNRC6A, TNRC6B, TNRC6C, TNS2, TNS3, TOE1, TOM1, TOMM22, TOMM34, TOMM70, TOP1, TOP2A, TOP2B, TOPORS, TOR1AIP1, TOR1AIP2, TOR4A, TOX2, TOX4, TP53, TP53BP1, TP53BP2, TP53RK, TPD52, TPD52L2, TPM1, TPM2, TPM3, TPM4, TPMT, TPR, TPX2, TRA2A, TRA2B, TRAF1, TRAFD1, TRAM1, TRAM2, TRAPPC12, TRAPPC14, TRERF1, TRIM16, TRIM2, TRIM24, TRIM25, TRIM28, TRIM3, TRIM37, TRIM56, TRIO, TRIP10, TRIP12, TRMT1, TRPM7, TRPS1, TRPT1, TRRAP, TSC2, TSC22D4, TSG101, TSHZ3, TSLIG2, TTC1, TTC28, TTC33, TTC4, TTC7A, TTF1, TTI1, TTK, TUBA1A, TUBA1C, TUBA4A, TUT7, TVP23C, TWIST1, TXLNA, TXLNB, U2AF2, UAP1, UBA1, UBA2, UBAC1, UBAP2L, UBE2E3, UBE2S, UBE4B, UBN1, UBR1, UBR4, UBR5, UBXN6, UBXN7, UCKL1, UFD1, UHRF1, UHRF2, UIMC1, ULK3, UNG, UPF1, UPF2, UQCRC1, URI1, USO1, USP1, USP10, USP11, USP20, USP24, USP32, USP34, USP39, USP4, USP42, USP47, USP48, USP5, USP54, USP7, USP8, USP9X, UTP14A, UTP18, UTP20, UTP3, UTRN, UVSSA, VAMP4, VAPB, VAT1, VCAN, VCL, VCP, VCPIP1, VDAC3, VIM, VIRMA, VPS13D, VPS4B, VPS50, VPS51, VPS54, WAC, WAPL, WASHC2A, WASL, WBP11, WDHD1, WDR13, WDR26, WDR3, WDR33, WDR4, WDR43, WDR44, WDR55, WDR59, WDR75, WFS1, WHAMM, WNK1, WRAP53, WRNIP1, WTAP, XPC, XPR1, XRCC1, XRCC5, XRCC6, XRN2, YBX1, YBX3, YES1, YJU2B, YLPM1, YTHDC2, YY1, ZBTB1, ZBTB21, ZBTB3, ZBTB38, ZBTB40, ZBTB44, ZBTB5, ZBTB7A, ZC3H11A, ZC3H13, ZC3H14, ZC3H15, ZC3H18, ZC3H4, ZC3H6, ZC3H8, ZC3HAV1, ZC3HC1, ZCCHC17, ZCCHC8, ZDHHC5, ZEB1, ZFC3H1, ZFHX3, ZFPM1, ZFR, ZFX, ZFYVE19, ZFYVE26, ZGPAT, ZHX1, ZHX2, ZHX3, ZKSCAN1, ZKSCAN8, ZMYM2, ZMYM4, ZMYND8, ZNF106, ZNF148, ZNF185, ZNF205, ZNF217, ZNF22, ZNF280D, ZNF281, ZNF316, ZNF318, ZNF358, ZNF367, ZNF428, ZNF446, ZNF462, ZNF512B, ZNF513, ZNF516, ZNF532, ZNF574, ZNF579, ZNF592, ZNF608, ZNF609, ZNF618, ZNF622, ZNF638, ZNF639, ZNF652, ZNF687, ZNF703, ZNF740, ZNF768, ZNF800, ZNRF2, ZRANB2, ZRSR2, ZSCAN18, ZYX, ZZZ3
Column: 41392_2025_2279_MOESM25_ESM.xlsx-Suppl_Table_25-Gene_names

Paper: PMC12185702 (part 8 of 8)
